Gene lists read by software from the paper's tables and supplementary files (Rummagene). Names were converted to human gene symbols, whatever the organism studied; row order is not kept.

Genes (10): ADAM12 COL1A1 CTHRC1 DKK1 IL11 INHBA SERPINE1 SULF1 THBS2 TNFRSF11B
Column: BMRI2021-6633289.nxml--DEmRNAs
Caption: DEmRNAs were significantly associated with OS, indicating the ability to prognosis for GC patients (**Table 3**)  Univariate Cox analysis of DEmRNAs within the PPI networkADAM12COL1A1CTHRC1DKK1IL11INHBASERPINE1SULF1THBS2TNFRSF11B

Paper: PMC8084642
